Paper: PMC4580625 (part 11 of 22)
Source: Rummagene, which extracts columns of genes from supplementary tables. Genes are given as human symbols even where the study used another organism, and not in the table's order.

Column: pone.0138726.s006.xlsx-Immune_molecular_modules-ITGAM_mod
Genes (100): TIMP2 PLD1 ITGB2 G6PD GSR HK3 FLII ATP6V1C1 TRIM8 MKNK1 GBE1 MSN TLN1 PGM1 SLC9D1 FHOD1 PNPLA1 SIGLEC7 VPS26C SPPL2A SLC8A1 SIGLEC9 PYGL CTBP2 SEL1L CERT1 ADAM10 MAML3 ANO10 TMEM33 GBA1 METTL9 HDAC4 ATP6AP1 TMEM165 LATS2 PGD KIF1B PLB1 SLC9A1 ARL8A WIPI1 PGM2 RAB27A SLC36A1 NBEAL2 RAD23B LRRFIP2 SPTLC1 SLC49A4 FAM151B SFXN5 CLEC4D GALNT1 ZNF106 SIRPA ITGAM KLHL2 CPNE3 AGTPBP1 DNM2 TBXAS1 LAMP1 USB1 CTSC FKBP15 IRAK3 DRAM1 CLTC CDC42EP3 GNS GPR141 CAPN1 FHIP1B FGR ZDHHC3 MAPK14 ACTR2 FAR1 GAS7 CTDSP1 MCTP1 SSH1 FES SEMA4A PLOD1 MAN1A1 LTB4R SLC11A1 SUOX CSGALNACT2 FURIN CAMKK2 F5 RIN3 KCNE1 LILRA6 PCYT1A XRN2 RTN4

Column: pone.0138726.s006.xlsx-Immune_molecular_modules-ITGAV_mod
Genes (99): GASK1B PRKAR2A CAST MOB1B MTHFD2 DPY19L1 PDE4A CD36 CNTLN CALU M6PR SCP2 CANX ARHGAP21 SELENOS EFCAB14 RASSF4 NDUFS1 FLNA TMX1 MTDH SETD3 CYFIP1 MAP2K1 TMED7 SLC9A6 SLITRK4 GALNT6 SGK3 ITGAV VTI1B PTPN9 ECPAS GLUD1 SNX33 RCAN1 OTULINL SLC66A3 CACNA2D4 VCAN SMIM13 TRAM1 TM7SF3 RFK ULK2 AGPS RDX DDOST TFCP2 GOLM1 CLPB SLC39A11 PLXND1 TRPS1 P4HB WWC2 EIF4G1 FNIP2 XXYLT1 PLOD3 SNX14 SOCS6 TM9SF3 SUSD1 TPP1 SGPL1 PTGER2 PLBD2 VPS35L PIP5K1C CPNE8 EXT2 SFXN3 CPT1A CHN2 CAPRIN1 ANXA1 CAPN2 PSMD2 PLCB1 SLC26A6 ANO6 P2RX7 AGAP3 SPCS3 WASHC5 ARHGAP18 ATRN SEC31A EEIG2 ZEB2 NCEH1 VPS54 RNF217 RPS6KC1 SNTB1 PDIA6 CCDC88A FADS1

Column: pone.0138726.s006.xlsx-Immune_molecular_modules-ITGAX_mod
Genes (100): ACOX1 UNC13D ARAP1 PDLIM7 WWP2 UBAP1 MBOAT7 ADAM8 USP32 CCPG1 PDK3 APOBR CANT1 PACSIN2 LILRB3 AGO4 TMEM43 IL17RA APBB1IP C1RL FCGR2A SLC25A44 VAV1 PLXNC1 SVIL ATG16L2 MCU VPS8 VNN2 MAPK3 VASP MARK2 MXD3 DOK3 IFNAR2 FMNL1 THOC5 LMTK1 SLC12A9 ITGAX RNF149 LASP1 NBEAL2 PHC2 NATD1 GIT2 MANSC1 LRP10 CHST15 HSDL2 CREB5 DHX34 NRDC MYO1F GLT1D1 SBNO2 NCF2 HCLS1 LIN7A RAB7A STAT3 PRKAR1A MTMR3 SLCO3A1 MBOAT2 GMIP AQP9 HAPSTR1 PPP1R3B NPL IRAG1 ABTB1 SLC19A1 AREL1 CAP1 RASSF2 BCL6 TECPR2 ARHGAP30 NLRP12 DENND3 STEAP4 PFKFB4 CSNK1D PTPRJ MOB3A CSF3R ALPK1 RTN3 SORL1 LRRC25 NUMB UBXN2B LSP1 RPS6KA1 PICALM ZBTB34 RASGRP4 WAS PHF21A

Column: pone.0138726.s006.xlsx-Immune_molecular_modules-ITGB1_mod
Genes (99): ANKRD40 LRRC45 C1orf216 ICMT RPTOR ESYT2 YWHAQ TTC39C SUCLG2 FAF1 ARL2BP SDHA RECK GRSF1 UBQLN4 RAB11FIP5 SIGMAR1 GDPD5 NCDN PSMD14 EOGT USP5 PFKP TSPAN17 ATPAF1 LMAN1 SKA2 TMED10 ATP1A1 CD99 PIEZO1 WWP1 XPOT PHF19 GSS CLIP4 RSU1 PDCL3 STT3B PRKCI TTC19 FTO HTATSF1 CAPN2 ZNF25 DNMT1 TEX261 LTBP4 ANO8 EXOC6B ELK3 CWC27 MAF PREP IBTK EID1 RAP2A NECAB3 ZMAT3 CUL4A GIT1 GFPT1 PURA MTRR BLMH CPOX ACVR2A UBE2Q2 USP46 CBFB PIGK ITGB1 MDFIC ARHGAP35 PCYOX1 MAP3K12 GLOD4 CAMSAP1 TBCD PLSCR3 CACNB3 SMARCA4 GMPS FYN TMCO4 RIC8B LMNB2 IDE HNRNPR EIF3A CLSTN1 ACVR1 DAZAP1 UBA2 SSBP4 ATMIN GPD1L GOT2 CSNK2A2

Column: pone.0138726.s006.xlsx-Immune_molecular_modules-ITGB2_mod
Genes (100): LAMP1 ATP6AP1 CHP1 FKBP15 PRAM1 SPTLC1 RIN3 AGTRAP OS9 LILRB2 FHOD1 ACP3 RNF135 ATG7 AIF1 ALDOA SPPL2A MICU1 FGR FLII ZBTB47 LEPROT DRAM1 ARL8A ITGB2 C19orf38 CTDSP1 TRIM8 ACSS2 CD63 PPT1 CTSC SIGLEC7 FKBP1A VAMP3 WIPI1 PRKACA ARF3 MCOLN1 PLOD1 ITGAM FES BCKDK MCTP1 MACROH2A1 ACTB DNAJB12 GLIPR2 PRCP PGAM1 LRPAP1 NUDT16 ZDHHC3 SEMA4A NACC2 GNS SLC38A10 GSR TKT SIGLEC9 CAMKK2 LRRFIP2 NCSTN TBXAS1 ANO10 DNAJC5 TMEM165 HYAL2 EDEM2 RXRA RAB32 FERMT3 SLC36A1 CAPN1 COTL1 ETS2 SFXN5 TIMP2 PLD1 METTL9 PGK1 CD300LF AP2A1 RTN4 GBA1 SNAP29 FAM151B ARPC1B PLBD1 CDC42EP3 GAA RHOA G6PD RENBP LTBR ARF1 PGD QSOX1 TOM1 SORT1

Column: pone.0138726.s006.xlsx-Immune_molecular_modules-ITGB3_mod
Genes (99): TAL1 CTTN MFSD2B LTBP1 PTCRA SMIM5 TRIM58 SMIM24 RUNDC3A NRGN SLC6A8 CMTM5 DMTN GFI1B MFAP3L PF4V1 GYPC CXCL5 RHOBTB1 ITGB3 PCSK6 ACRBP SLC38A5 GIMAP7 GNAZ GUCY1B1 ABLIM3 GATA1 MIMS2 TREML1 TMCC2 IGIP PTGS1 C12orf76 FKBP8 FSTL1 STRADB NPRL3 UBB GMPR PGRMC1 SPARC HBQ1 CA2 MYL4 FAXDC2 PDE5A XK PEAR1 TNS1 SPOCD1 MYL9 SLC25A39 SH3BGRL2 MPIG6B CAVIN2 CTDSPL PBX1 SIGLEC8 NT5M GNG11 HBG1 UBXN6 AQP10 TMEM40 PDZK1IP1 ELOVL7 H3C10 TUBB1 PLEK2 VWCE MAP1A OSBP2 TTC7B TNFSF4 METTL13 CLDN5 IFIT1B UBL4A ITGA2B PTGDR2 TSPAN5 SMOX MYLK BEND2 TPM1 TSPAN9 GP9 HEMGN PRKAR2B ESAM MAP3K7CL H2BC11 AKAP19 PF4 ENKUR CLU ITGB5 PPBP

Column: pone.0138726.s006.xlsx-Immune_molecular_modules-ITGB4_mod
Genes (99): MARK2 CSNK1D CA4 THOC5 CSF3R IRAG1 ERF ANPEP C1RL PHF21A TBL1X SLC9A1 SNX18 PADI2 NIBAN1 MAEA IMPDH1 MAPK3 FLOT2 MLLT1 ITGAX TACC3 KLHL2 DGAT2 SORL1 B3GNT8 KREMEN1 SHKBP1 SBNO2 FLOT1 GLIS2 PLIN5 RAPGEFL1 NLRP12 BCORL1 MAST3 CAMKK1 ALPL DOK3 CNOT3 FUT7 ZNF746 PDLIM7 STAT5B ALOX5 RAB36 SELPLG MPZ LRRC4 PYGL MBD6 ABHD2 ADGRG3 RPS6KA1 USB1 STAT6 MYH9 APBB1IP TGFA MGAM LRG1 SLC12A9 RFX2 MYO1F PLIN4 SIRPA ITGB4 LMTK1 MANSC1 BCL6 PIK3CD ABTB1 EHD1 IGF1R TNIP1 GMIP ERGIC1 GALNS CRISPLD2 BASP1 LPAR2 NATD1 ACOX1 PTPRJ IL1R1 DYSF PRR14 IRF2BPL PGS1 RALGAPA2 TRIM9 TP53I11 HCLS1 CAB39 SLC25A44 NBEAL2 PINK1 CNN2 CREB5

Column: pone.0138726.s006.xlsx-Immune_molecular_modules-KIR2DL1_mod
Genes (93): AXIN1 LRRC43 NCAM1 NPRL2 CEP78 MMP23B PTGDR TBX21 PAFAH2 SPON2 DLG5 NCALD LIM2 ABHD17A KLRD1 KIR2DS4 TOGARAM2 CLIC3 FASLG KIFC3 KLRC3 AUTS2 LLGL2 GZMB DTHD1 RAMP1 GNLY POFUT4 FEZ1 YPEL1 C1orf174 MVD S1PR5 LGALS9B PDGFRB FSD1 HOPX LINGO2 MAPRE2 MATK ADAMTS10 AKR1C3 KLRC1 NKG7 FGFBP2 PODN CLDND2 PIF1 C1orf21 ST8SIA6 KIR2DL3 MIB2 NMUR1 NAALADL1 CERCAM TNFRSF18 CTSW PDGFD KLRF1 CD247 RGS9 HES6 RASSF1 RUNX3 ARVCF LCN12 ADGRG5 TTC38 RHOBTB3 BNC2 ADGRG1 TRPV3 CHST12 MLC1 ERBB2 SGSM1 ELOVL6 NCR1 KIR2DL1 SH2D2A RTKN OSBPL5 CD160 PRF1 SSX2IP PYHIN1 SH2D1B KIR3DL2 PRSS23 YES1 IL2RB TRIM17 CARMIL3

Column: pone.0138726.s006.xlsx-Immune_molecular_modules-KIR2DL2_mod
Genes (93): FGFBP2 TBX21 TERF1 KLRF1 ADGRB2 AKAP5 LRRC8A KIR2DL2 CLIC3 KCTD9 LIM2 C1orf21 ABCB1 COL13A1 C1orf174 GZMB CAPN15 AUTS2 NCR1 ERBB2 LINGO2 KIR2DS4 S1PR5 PDZD4 SH2D2A MVD PAFAH2 MATK KLRC1 AXIN1 AGAP1 RHOBTB3 TRAPPC10 GNLY MMP23B RUNX3 AKR1C3 ABHD17A ARK2C PYHIN1 LRRC43 LLGL2 LGALS9B MIB2 SGSM1 CD247 SH2D1B TFDP2 OSBPL5 PHLDB2 SPON2 CHST10 JAKMIP2 POFUT4 KCTD10 SSX2IP LDB2 VANGL1 TENT4B BNC2 NCAM1 NCALD TTC38 TGFBR3 YES1 IL2RB DTHD1 HOPX AJM1 MAPRE2 NAALADL1 LGR6 YPEL1 ADGRG1 NMUR1 SYTL2 CTSW KIR2DL3 DLG5 HELZ KLRC3 CEP78 PTGDR TNFRSF11A KIR2DL1 DHRS1 LCN12 NUDT11 RTKN PTPRA USP43 FEZ1 TBC1D31

Column: pone.0138726.s006.xlsx-Immune_molecular_modules-KIR2DL3_mod
Genes (93): KIR3DL1 C1orf174 C1orf21 PYHIN1 PRF1 TBC1D31 ARPC5L KLRD1 PHLDB2 CEP78 NMUR1 MIB2 RGS9 ERBB2 UAP1 NCALD NUDT11 PDGFD TFDP2 ADGRG5 KIR2DL1 AKR1C3 RHOBTB3 FEZ1 CD7 CLIC3 YES1 KIR2DL3 IL2RB PIF1 LCN12 RUNX3 TNFRSF18 ELOVL6 ST8SIA6 PRSS23 NAALADL1 GZMB FGFBP2 CERCAM AXIN1 KLRC1 NKG7 NPRL2 CAPN15 RASSF1 FSD1 CD247 SLFN13 KIR3DL2 PODN CHST2 MAPRE2 RAMP1 HOPX GPR153 GNLY S1PR5 DTHD1 KLRF1 AUTS2 SSX2IP ABHD17A PAFAH2 ARVCF LIM2 LLGL2 KCTD10 TOGARAM2 SGSM1 ADGRG1 SH2D1B GZMA GNPTAB CHST12 YPEL1 TTC38 CD160 B3GNT7 SPON2 SH2D2A LRRC43 MATK NCR1 MLC1 MVD NCAM1 PTGDR MMP23B TBX21 CTSW HES6 FASLG

Column: pone.0138726.s006.xlsx-Immune_molecular_modules-KIR2DS4_mod
Genes (91): HEATR9 NMUR1 PTGDR RHOBTB3 AJM1 LRRC43 PIF1 LLGL2 ERBB2 FEZ1 LCN12 MVD MATK DLG5 FGFBP2 CLDND2 NCAM1 MIB2 CD247 ADGRG1 KIR3DL2 LGR6 ARVCF AUTS2 KLRF1 CERCAM SH2D2A GZMB KIR2DS4 S1PR5 PODN TTC38 MMP23B NPC1 USP43 PRSS23 CTSW PDZD4 PDGFD KIR2DL2 TBX21 CEP78 MYBL1 PAFAH2 AKAP5 C1orf21 JAKMIP2 RTKN DTHD1 GNLY GPR153 CARMIL3 PPP2R2B LIM2 KLRC3 OSBPL5 RUNX3 RGS9 TRPV3 KLRD1 C1orf174 AKR1C3 ADGRB2 KIR2DL3 SLC1A7 LGALS9B PYHIN1 NPRL2 BNC2 ST8SIA6 ABHD17A LINGO2 SGSM1 SPON2 TRIM17 PCDH1 CLIC3 KIR2DL1 TOGARAM2 AXIN1 NKG7 EBF4 ADGRG5 ADAMTS10 NCALD POFUT4 COL13A1 F2R YPEL1 NCR1 SH2D1B

Column: pone.0138726.s006.xlsx-Immune_molecular_modules-KIR3DL1_mod
Genes (94): ARK2C PRSS23 TOGARAM2 TKTL1 B4GALT6 CHST12 GFOD1 MVD KIR3DL1 S1PR5 LLGL2 TTC38 RAMP1 ADAMTS1 ZFPM1 PODN SPON2 MLC1 CD247 ELOVL6 PIF1 KIR2DL3 AJM1 MIB2 ADGRG1 LIM2 ARVCF SGSM1 YPEL1 ADAMTS10 CEP78 ERBB2 IL2RB HES6 GNLY SSX2IP PDZD4 SLFN13 FASLG PTGDR ST8SIA6 PDGFD CLIC3 NCAM1 NUDT11 NMUR1 SH2D2A TBC1D31 CHST2 FEZ1 LRRC43 TSPOAP1 RGS9 TBX21 PRF1 MATK LCN12 RASSF1 CAPN5 AKAP5 TFDP2 AKR1C3 KLRD1 GPR153 GZMB BNC2 NCALD PCDH1 UAP1 KIFC3 NCR1 GK5 ABHD17A CERCAM PDGFRB BOK PAFAH2 JAG2 RHOBTB3 SH2D1B ADGRG5 MMP23B TRPV3 KCTD10 KIR3DL2 GNPTAB C1orf21 HOPX PPM1L FGFBP2 OSBPL5 B3GNT7 NAALADL1 KLRF1

Column: pone.0138726.s006.xlsx-Immune_molecular_modules-KIR3DL2_mod
Genes (94): TRPV3 KIR3DL2 TRIM17 HOPX RASSF1 C1orf174 KIR3DL1 TERF1 LCN12 TBX21 AKR1C3 CTSW CEP78 PRSS23 TSEN54 TNFRSF18 DSTN RUNX3 MLC1 LLGL2 GPR153 PIF1 GZMA PTGDR CD247 PYHIN1 RAMP1 KIR2DS4 CERCAM FEZ1 GZMB MVD FSD1 KLRD1 TOX ARPC5L GNLY CHST12 F2R SGSM1 PPP2R2B PRF1 NKG7 CMC1 NCALD HEATR9 CD7 SH2D1B TTC38 MATK ERBB2 ARVCF SLC1A7 NMUR1 S1PR5 TOGARAM2 ST8SIA6 CCL4 MMP23B IFNG PLEKHF1 YES1 MIB2 GTF3C1 ABHD17A FASLG KIR2DL1 PAFAH2 NAALADL1 CLIC3 RGS9 PDGFD HES6 NCR1 UAP1 BFSP1 RHEBL1 ADGRG1 NPRL2 KLRF1 PODN PDGFRB SPON2 FCRL6 LRRC43 SSX2IP CLDND2 SH2D2A ADAMTS10 LIM2 MAPRE2 C1orf21 KIR2DL3 FGFBP2

Column: pone.0138726.s006.xlsx-Immune_molecular_modules-KIT_mod
Genes (97): ADAMTS1 IL12RB2 STAU2 SMURF2 ITGAD IL33R FAM199X KIT RAMP1 LRRC43 PIP4K2C BOK FAM43A EFHC2 VANGL1 TGFBR1 GRIK4 SNTB2 FAT4 MATK YES1 CD160 NTRK1 PPP1R9A SYTL3 LDB2 CLSTN3 GAB3 RGS3 MIB2 TTC38 GNLY CYB561D1 JAK1 AKR1C3 ARVCF HDC RHOBTB3 BAALC TIE1 CLIC3 YAF2 KLRC1 ERBB2 NCAM1 PLA2G6 CLASP1 MS4A3 GNAL NMUR1 ZMAT4 BMAL1 LPCAT1 ALS2 PCDH1 TNFRSF11A ISG20L2 ABCA2 KCTD10 NCR1 TANC2 RAB37 B3GNT7 ARK2C CTBP2 KLRF1 SLCO4C1 SH2D1B B4GALT6 APMAP PDGFD TPST2 SEC24C SLFN13 MAFF CEP78 SPTB NUDT11 RAP1GAP2 PTGDR SACM1L GNG2 MLC1 KLRD1 GATAD2A CDHR1 SPON2 AXIN1 SPTSSB CHST2 SLC10A3 SIRT2 CPA3 LGALS9C XCL2 LGALS9B IL2RB

Column: pone.0138726.s006.xlsx-Immune_molecular_modules-KLRB1_mod
Genes (94): ARPC5L SLC4A4 ABHD17A STK39 RUNX3 FGFBP2 MYBL1 FKBP11 PCOLCE KLHDC4 S1PR5 TBC1D31 GNLY FEZ1 CMC1 KLRB1 P3H4 CTSW PLEKHF1 PPP2R2B SSBP3 PYHIN1 NAP1L5 SH2D2A PDZD4 C1orf21 NCR3 TOX COLQ TSEN15 CHPF HOPX GZMM CD247 PAFAH2 PRR5 C19orf12 PAXX NPRL2 TBX21 PTPN4 SAMD3 DTX3 MATK C12orf75 DHRS3 ADAMTS10 STAT4 NKG7 ABCB1 RHEBL1 KLRC1 ADA PDGFD TSEN54 SIGIRR LLGL2 CLIC3 F2R TMIGD2 SYTL2 CD160 GZMA ZFPM1 SSX2IP KLRD1 FSD1 CRY1 ZAP70 KLRF1 TIMM29 UAP1 SUN2 GFI1 LCN12 PTGDR EIF5A2 NCALD EBF4 TFDP2 BIVM ACOT7 CD7 PRSS23 PRKCH CHST12 MVD ARL4C NUDT11 SLA2 PIP4K2A GZMB ELOVL6 HENMT1

Column: pone.0138726.s006.xlsx-Immune_molecular_modules-KLRC1_mod
Genes (96): HOPX S1PR5 NCALD LLGL2 C1orf21 GZMB SSX2IP LDB2 GFOD1 LGALS9B PIF1 ERMP1 LIM2 RAMP1 NKG7 CHST12 KLRD1 AKR1C3 RUNX3 KLRF1 FASLG KLRC1 TNFRSF11A TOX PYHIN1 GZMA CTSW PAFAH2 PRF1 NUDT11 ADGRG1 YPEL1 ABHD17A OSBPL5 RHOBTB3 NAALADL1 TBX21 MIB2 ARK2C ARVCF TOGARAM2 SLFN13 RTKN USP43 CD247 MATK SH2D1B LCN12 SAMD3 RASSF1 ERBB2 NMUR1 MLC1 CHST2 TIE1 B3GNT7 KCTD10 PTGDR BNC2 LRRC43 C1orf174 CARMIL3 TBC1D31 PDGFD TFDP2 YES1 RMDN3 SH2D2A B4GALT6 MMP23B PCDH1 SPTSSB TTC38 FSD1 SGSM1 ST8SIA6 DLG5 GNLY IL2RB CD7 POFUT4 NCR1 CD160 CLIC3 MAPRE2 AGK VANGL1 ADGRG5 CDHR1 NCAM1 MVD PDE6G SPON2 PRSS23 CEP78 ELOVL6

Column: pone.0138726.s006.xlsx-Immune_molecular_modules-KLRC2_mod
Genes (96): IL2RB SGSM1 PYHIN1 RASSF1 KLRF1 PAFAH2 ST8SIA6 CARMIL3 CCL5 TTC38 CLDND2 GZMB EPB41L4A NCR1 CTSW TBX21 SAMD3 KIR2DL1 ADAMTS10 PLEKHF1 TOGARAM2 NMUR1 CAPN15 C1orf21 ABCB1 RGS9 B3GAT1 MMP23B AJM1 CDHR1 CEP78 LCN12 GPR153 PTGDR TSPOAP1 SOX13 MYO6 ENPP5 HOPX CHST12 NPC1 LIM2 MATK SSBP3 TGFBR3 KIR2DL3 ABHD17A ITGAD GZMH NPRL2 AKAP5 PIF1 BFSP1 SSX2IP FCRL6 TOX SLAMF7 CD247 C11orf21 SH2D1B MIB2 ADGRG1 LLGL2 FGFBP2 TSEN54 KLRD1 KIAA1671 KLRC4 F2R ERBB2 PLCH2 HEATR9 MXRA7 DTHD1 SYTL2 RHEBL1 NKG7 NCALD ELOVL6 PODN TBC1D31 KIR3DL2 FASLG ADGRG5 OSBPL7 GNLY NCAM1 PPP2R2B SH2D2A PRSS23 KLRC3 KLRC2 JAKMIP2 TRPV3 SLC1A7 PRR5L

Column: pone.0138726.s006.xlsx-Immune_molecular_modules-KLRD1_mod
Genes (97): PRR5L KLRF1 ARPC5L PODN CD160 ERMP1 TGFBR3 GNLY MVD POFUT4 CARMIL3 TTC38 RGS9 MLC1 RMDN3 RUNX3 MIB2 VANGL1 LLGL2 MATK PPP2R2B CLIC3 TOX CEP78 F2R GZMA RASSF1 CTSW SLFN13 FEZ1 ERBB2 FCRL6 ABHD17A KCTD10 SGSM1 TRPV3 NCALD ADGRG5 YES1 NKG7 ENPP5 C1orf21 FASLG SLC4A4 HOPX RHOBTB3 LCN12 JAKMIP2 SAMD3 TFDP2 MAPRE2 SSX2IP LIM2 TBC1D31 ARVCF SH2D1B TOGARAM2 B4GALT6 ELOVL6 PRSS23 SLAMF7 FGFBP2 LRRC43 PHLDB2 ENPP4 ADGRG1 CD7 DTHD1 PAFAH2 NCAM1 NMUR1 NCR1 GNPTAB S1PR5 CD247 NPC1 UAP1 AKR1C3 PRF1 PDGFD PCDH1 SH2D2A SPON2 KLRD1 XCL2 PYHIN1 IL2RB ABCB1 ST8SIA6 KLRC1 MMP23B PTGDR YPEL1 GZMB TBX21 CHST12 MYBL1

Column: pone.0138726.s006.xlsx-Immune_molecular_modules-KLRK1_mod
Genes (92): DENND2D ATP1A3 KLRC4 FAM169A GIPR SAMD3 FKBP11 PCNT CCDC78 RPS26 NCALD IKZF2 MYO6 PTPN4 EOMES CD8A DIP2A C12orf75 DLG3 NCR3LG1 EBF4 ZNF853 RNF125 COL6A2 ADAMTS10 KLRK1 ABCB1 C11orf21 ZNF831 ZAP70 TSPAN32 GZMM TBX21 PAXX ADHFE1 OSBPL7 APBA2 SLC4A4 TTC16 CCDC88C KIF21A NPC1 DTX3 CCL5 CACNA2D2 GALNT11 PTPN22 SYTL2 PTCH1 TMEM181 DENND4C FCRL6 TSPYL4 RUNX3 NPRL2 KLHDC4 JAKMIP2 CACNB1 PPP2R2B HEATR9 MYBL1 PRR5 GFI1 STYK1 SOX13 SMAD7 GTF3C1 METRN TSEN54 ZNF184 SBK1 PRKCH KIAA1671 PAFAH2 ATG16L1 CTSW DGKQ PLCXD2 TMEM120B BIVM ZNF827 OTUD7B ITPRIPL1 CBLB STAT4 KLRG1 TFR2 CRY1 PTK7 NLRC3 SLA2 LLGL2

Column: pone.0138726.s006.xlsx-Immune_molecular_modules-L1CAM_mod
Genes (94): CD40 PARM1 FCRL1 TOP6BL SNX22 KLF8 TPD52 MYO1B SMC6 DPF3 HLA-DOA EBF1 SIPA1L3 NEK8 MS4A1 PLPP5 LAMA5 ABCB4 DENND5B STAP1 COBLL1 LAMC1 BIRC3 USP6NL CNR2 ADAM28 NIBAN3 ZNF860 CD19 DDR1 KCNH8 CDCA7L KCNIP2 SEL1L3 MOB3B SYBU CD22 CCDC106 FCER2 TCF3 QRSL1 PKIG BEND4 ZNF711 SLC9A7 RASGRP3 SYNPO FARP2 TCF4 RAB30 BLK PAX5 PALM2AKAP2 ADD2 SAV1 BANK1 RALGPS2 FCRLA POU2AF1 TEAD2 PLEKHG1 ITPR1 KLHL14 CXCR5 AHNAK2 FCRL2 FADS3 GGA2 OSBPL10 TNFRSF13C CCDC191 BLNK MAP3K9 QSOX2 FBXO10 CCDC50 COL19A1 ZCCHC7 SYT17 LARGE2 CR2 CIITA GNG7 KHDRBS2 PTPRK STRBP ZDHHC23 CELSR1 L1CAM SWAP70 BCL11A AFF3 PAWR EIF2AK3

Column: pone.0138726.s006.xlsx-Immune_molecular_modules-LAG3_mod
Genes (82): LAG3 GATA6 IL32 KIAA1671 PLEKHA5 GZMH DYNLL2 TNFAIP3 PNMA1 SMAD7 MTFP1 LIME1 HSPH1 DLG3 PDCD1 CD3G FYCO1 TTC16 MVB12B ZBTB38 THEMIS MRPL10 KLRK1 TIGIT CD3D STYK1 LYAR GZMK RAP2A GPR171 PERP CCL5 MCM6 LRFN3 KIF19 ADAM12 FBXL14 WNT10B AMIGO2 TPRG1 SLC39A14 GNAO1 SYNM SPEF2 GRAP2 CD96 MYO6 METRN PTMS B4GALT3 DKK3 SLC4A10 SV2A EVA1C PTPRM KLRG1 JAKMIP1 PRR5 MED15 CD3E GLB1L2 CD8B CD8A LCK FLT4 DUSP8 CAMK2N1 RAB11FIP5 COL6A2 GATA3 IGFBP3 CXCR3 BICDL1 MCOLN2 MSC GFI1 CD2 ZNF683 C12orf75 KIF21A SPOCK2 ATP1A3

Column: pone.0138726.s006.xlsx-Immune_molecular_modules-LAIR1_mod
Genes (98): SLC1A3 PDGFC HGF TPK1 DACH1 GALNT14 STOM KLF14 CD163L1 CYP1B1 GALNT2 ITIH4 KCNG2 TRPM2 H6PD ITGA7 HP SPATC1 NCKAP5L ROM1 ADGRE1 KCNMA1 MROH6 NLRC4 FBN1 MFF HPGD HCFC1R1 IL1R2 HK3 FLVCR2 APCDD1 MS4A4A FBXO9 PFKFB2 ENTPD7 LAIR1 RETN HSD3B7 AGFG1 FAM20A DAAM2 GBGT1 SNX3 PCSK9 OLAH TDRD9 GPR84 VAT1 GPR137B GYG1 CD177 CYP19A1 DNAJC4 PCOLCE2 MCEMP1 GRB10 POR PARL KCNE1 TSPO ARG1 MOSPD3 ITPKC CDKN2C FKBP5 STIMATE ZDHHC19 NTSR1 TMT1B CD99L2 ST6GALNAC3 OPLAH MUSTN1 SLC51A NCKAP1L MACIR CYYR1 PDSS1 PLAC8 CYB5R1 RNF146 ECHDC3 DLC1 COLGALT1 S100A12 VWA5A ACER3 CAPN13 AP3B2 EXOSC4 SLC25A40 C1orf162 DDIAS FAM89A CD163 SIL1 GRINA

Column: pone.0138726.s006.xlsx-Immune_molecular_modules-LAIR2_mod
Genes (93): KLRB1 PODN LIM2 PTGDR SPIRE2 PIP4K2A PLEKHF1 ENPP5 PCOLCE CCDC102A RHEBL1 NCR3 CMC1 TOGARAM2 MVD CD247 LCN12 NAALADL1 GZMM SAMD3 HDDC2 ELOVL6 SH2D1B F2R SPON2 TBX21 FSD1 PRR5L MXRA7 PRSS57 C1orf21 SLC1A7 ABHD17A NCALD CHST12 CTSW CLIC3 TBC1D31 PRF1 COLGALT2 HOPX TTC38 RBPMS2 KLRD1 GPR153 SLAMF7 UAP1 B3GAT1 PDGFD RGS9 NMUR1 NKG7 PPP2R2B RAMP1 ADGRG5 CLDND2 TSEN54 C12orf75 PAFAH2 GZMA CORO6 LLGL2 PRSS23 ARPC5L FCRL6 PYHIN1 GZMB RHOBTB3 HENMT1 C11orf21 CD160 RASSF1 GZMH PHPT1 PAXX KLRC1 LAIR2 CCL5 SCD5 KLRF1 ITPRIPL1 EBP FGFBP2 EBF4 SH2D2A P3H4 ZFPM1 KIR2DL3 BFSP1 CD7 GFI1 MATK NPRL2

Column: pone.0138726.s006.xlsx-Immune_molecular_modules-LAMP1_mod
Genes (100): LTBR RHOA CFL1 GBE1 CHP1 RXRA STRN4 LRRFIP2 RAB1B C19orf38 GNS NACC2 G6PD SIGLEC7 GLIPR2 PRKACA DNAJB12 CLPTM1 CAPZB GSK3A CTDSP1 ELOVL1 EDEM2 BCKDK FLII RPN1 CCNY FKBP1A PLOD1 CLTB ZDHHC3 PTTG1IP ARHGAP1 SFXN5 LRPAP1 HDAC4 VPS26C LMAN2 FES TRIM8 PRCP MICU1 GHITM DRAM1 CD63 PGAM1 GSR CAMKK2 PPT1 TKT ALDOA RABIF HM13 TIMP2 ARF1 VCP PGM1 FHOD1 ANO10 RIN3 ZBTB47 HIGD1A ITGAM RENBP TMED2 FGR EIF4EBP2 CCDC47 NCSTN ATP6AP1 VAMP3 ARPC1B NAA60 MCOLN1 OAT CAPN1 AP2A1 ITGB2 CD300LF FERMT3 RTN4 ADAP1 SPTLC1 TOM1 WIPI1 SNAP29 GALNT1 PGK1 ACTB ARF3 ARL8A ACTR1A HYAL2 TBXAS1 LAMP1 ACSS2 AIF1 CTSC PLD1 SLC38A10

Column: pone.0138726.s006.xlsx-Immune_molecular_modules-LAMP2_mod
Genes (99): PIP4P2 ARHGAP27 WWP2 SOD2 PRKAR1A REPS2 CYRIB CHST15 NAB1 PICALM TMEM154 NCF2 HNRNPH2 PPP3R1 OAZ2 UBE2W PTEN MSL1 FBXL5 OSTF1 RASGRP4 LAMP2 USP32 RYBP STAT3 CPQ TMEM43 CACUL1 RAB7A GMPR2 TOX4 OSBPL11 RTF2 ACAP2 SNX10 PACSIN2 IL13RA1 ABHD5 FMNL1 RASSF2 NUMB RCOR1 RAF1 DYNC1LI1 RALB NBR1 PAK1 GLT1D1 ST8SIA4 F11R IPMK CPPED1 RAB11A RARA MEGF9 RAB11FIP1 STXBP3 ITM2B IGSF6 PTAFR ACTR3 BEST1 ZFAND3 RNF149 CD46 PAK2 RBM47 STK38L CTBS NRDC ARHGAP26 CRK UBXN2B CHMP3 SLCO3A1 HSD17B11 PELI2 CSF2RB ACTN1 RBM23 USP4 STX3 HSDL2 RP2 LPCAT2 KIF13A DENND5A SDCBP RNF19B CYB5R4 RRAGD MAP2K4 SNAP23 RASSF3 TFE3 COP1 VMP1 CMTM6 LYN

Column: pone.0138726.s006.xlsx-Immune_molecular_modules-LAMP3_mod
Genes (97): ANKFY1 DISC1 DDX60L USP18 MX1 ZNF684 IL1RN USP25 HERC6 PHF11 DRAP1 MX2 RIGI SPATS2L HNRNPLL PCGF5 IFIH1 SAMD9 IRF7 SERPING1 C1GALT1 MIA3 SERPINB9 TMEM123 EXOC3L1 IFIT3 PLSCR1 GALM NUB1 ACOT9 TDRD7 DOCK4 PARP10 CMPK2 ISG15 SEC24D GBP4 PNPT1 NTNG2 FRMD3 OASL SHFL DHX58 OAS2 ELF1 TRIM5 MOV10 TNFAIP6 TRIM22 RNF213 KPTN PML GTPBP2 TOR1B BLTP1 SRGAP2 AGRN IFI6 IFT56 OAS3 IFI16 SAMD9L PARP12 MDK TNFSF13B ETV7 KIAA0319L UBE2L6 EIF2AK2 IFIT1 IFIT2 NAPA ZBP1 DZIP1L RUBCN TRIM38 RSPH9 IFI35 TRIM26 TNFSF10 TNK2 MATCAP1 ABTB2 CMTR1 IFIT5 NCOA7 ISG20 XRN1 STAT2 CACNA1A HES4 PARP14 GRAMD1B HERC5 NT5C3A LAMP3 RSAD2

Column: pone.0138726.s006.xlsx-Immune_molecular_modules-LEPR_mod
Genes (100): SGPL1 OGDH CCDC88A EFCAB14 TM9SF3 PNPLA6 TMED5 ARNT KIAA0930 VCAN MAP2K1 PLEKHB2 CYFIP1 DUSP3 NCKAP5L VPS26C SLC9A6 CANX TMEM167A PLPBP LRP1 SGK3 SEC23B LIMS1 ZCCHC24 SORT1 TPP1 TBC1D8 CLCN5 ACVR1B TMX1 PRKAR2A SMAD1 ARSB MAGT1 COPA WASHC5 PTGER2 AOAH RCAN1 TFCP2 TK2 LEPR SLC39A11 GNS DIAPH1 VAMP7 FZD1 ADGRE1 GAS7 TCAIM ITGAV SMPDL3A EXT1 DIAPH2 ALDH3B1 EMILIN2 TMED7 RNF217 RHOU SAMHD1 RPS6KC1 NCKAP1L CD44 ACLY GASK1B ADAM9 TMEM144 STAB1 NDUFS1 SSR1 SUMF1 ITFG1 LEPROT CPT1A PLA2G4A DPYD CAST ARL8B HGF SLC25A24 KCTD12 ARHGAP18 RAB6A IDH1 SLC31A1 KCNK6 SLITRK4 BCAT1 PSMD1 ACER3 GLTP SGMS2 WSB2 ARHGEF6 ANKRD50 OTULINL HK1 ARSD REEP3

Column: pone.0138726.s006.xlsx-Immune_molecular_modules-LILRA1_mod
Genes (100): ADAMTSL4 ATP6AP1 TBXAS1 TRIOBP RTN4 ZSWIM6 NDST1 CDC42EP4 CYRIA AP2A1 ARHGEF11 FLII MAP3K3 LTBR LILRB2 SIRPD TRIQK PLXDC2 PPM1F HM13 CTSS PPT1 TKT STRN4 MCTP1 SPG21 RXRA ZMIZ1 TOP3A WBP4 MID1IP1 COTL1 TRIM8 MAPKAPK3 MTMR14 RNF130 AHCYL1 BCKDK ZNF710 DOCK2 TTLL4 CD93 PRCP KIAA0513 CPNE2 SLC16A5 FKBP1A CORO1C TM9SF2 NCSTN MACROH2A1 TMBIM6 MLX TMEM127 SULF2 JDP2 LILRA1 SLC31A2 EIF4EBP2 FCGRT SPINT1 GINM1 USP3 KDM1B SMIM3 NPTN HSBP1 CCDC47 VPS37C ACP3 SLC15A3 FAM131A MANBA CD302 EVI5 NACC2 GNAI2 ASAH1 BAIAP2 TIMP2 ARF3 FKBP15 PRKACA VAMP3 CNPY3 MICU1 ARF1 ATG7 EHBP1L1 DNAJB12 ARPC1A SDHB CCNY DAP ACSS2 RHOA GLIPR1 CD300LF DGKG CERS2

Column: pone.0138726.s006.xlsx-Immune_molecular_modules-LILRA2_mod
Genes (100): GLT1D1 PDLIM7 FCGRT TSEN34 HSD17B11 RAB5C PIP4P2 OAZ2 CPPED1 MOB3A RAB11A PCBP1 STX10 MBOAT7 TFE3 TMEM50A RAB3D LST1 SIRPB1 LAT2 GNAI2 RAB7A SUPT4H1 DNTTIP1 PFKFB4 PILRA NPL IFNGR2 BEST1 ANP32A DEDD HCLS1 MLF2 SDF2 CMTM6 ZFAND3 TALDO1 YIPF3 GMPR2 ANXA11 CSF2RA ATP6V0B CHMP2A JAML NINJ1 PHC2 ZMAT2 RAB2A VSIR RGS19 MAPK3 CDA C18orf32 DAZAP2 ARHGAP27 NSFL1C RRAGD NDEL1 WAS SPI1 NCF4 GNB2 NFYC HTATIP2 VASP PTAFR CAP1 SLC19A1 MSRB1 LRRC25 LILRA2 PPP1R18 ARRB2 ZNF467 PITPNA ATOSB RTN3 TPD52L2 HCK PPP4C TMBIM6 OSTF1 TAF12 RARA NCF2 LSP1 RTF2 TMEM59 BID SLC43A2 UNC119 NFAM1 CPQ ARPC2 UBE2R2 RASGRP4 ICAM3 ANKRD13D MYO1F SLCO3A1

Column: pone.0138726.s006.xlsx-Immune_molecular_modules-LILRA3_mod
Genes (100): ATP6AP1 AHCYL1 ATP6AP2 ASAH1 PRCP PGAM1 CNPY3 CPNE2 REEP5 ALDH3B1 ATG7 SLC31A1 SPINT1 RBP7 MICU1 NPC2 CTNNA1 BCKDK CFP UBAC1 RENBP RNF130 HM13 PRAM1 DENND1A FAM110B CHKA CD302 GAA PGK1 SPG21 NACC2 APLP2 ARPC1B MBOAT1 SMIM3 SSR1 LOXL3 CTSS LTBR CSTB EVI5 CD14 DNAJB12 MACROH2A1 CD300LF PSRC1 RNPEP TPCN2 LILRA1 RHOA SH3BGRL3 PRDX3 DAP NCSTN SDHB MCOLN1 PRKACA MANBA COTL1 TMEM179B GRN S100A4 GHITM ARF3 SMS MTMR14 PSAP FKBP1A GLB1 ALDOA KCNQ1 CHMP4B MAPKAPK3 NEU1 AIF1 LILRA3 ATP6V0C TNFRSF8 CDC42EP4 CTSZ ACSS2 NKIRAS2 CHP1 SEC13 AP2A1 HSBP1 C19orf38 HADHB ARRDC1 ZDHHC7 EPN1 VAMP3 NUDT3 CSTA ESRRA FTL PGLS PLEKHB2 GLIPR1

Column: pone.0138726.s006.xlsx-Immune_molecular_modules-LILRA4_mod
Genes (99): TMEM102 FAM50B MRM2 CA2 TP53RK GYPC PAQR8 NUP43 MYL4 PDZK1IP1 MYLK IGIP PIGU POLR3K UBL4A SIGLEC8 PEX11B ZNF780B CCDC127 FANCF SIT1 GIMAP7 PARG PPBP TNFRSF17 MLYCD GFI1B ZNF816 ZNF174 ZC3H10 ENKUR ZSWIM3 HBB TMEM40 PTPRS PEAR1 TP53 CD180 PYGO2 ID3 HBA2 FARSA CXCL5 METTL13 OBI1 EXOSC3 HMGCL OLFM2 HBQ1 DYNLL1 DOLK TAL1 PTGDR2 TTC9C SCAMP5 UBB GNG11 PRSS33 GATA1 GUCY1B1 H3C10 RBM4B MRPL17 MRPS18B HEMGN LILRA4 CAVIN2 ALKBH1 SPARC PTCRA ZNF140 UBA52 MRPS14 SDHAF1 STRADB GNAZ MRM1 CXCR6 PUS3 APEX2 TUBB1 NCOA5 VWCE DCTPP1 MAP3K7CL AKAP19 LFNG ABHD10 TXNDC15 ZNF691 AARS1 BEND2 SMIM24 PRKAR2B AHSA1 SNRNP40 ELOVL7 PF4 MRPL35

Column: pone.0138726.s006.xlsx-Immune_molecular_modules-LILRA5_mod
Genes (95): GPR84 TOM1 EHD1 YIPF1 RGL4 CD63 CEACAM4 AGTRAP PPM1M PLB1 MROH6 PLP2 OPLAH EXOSC4 TSPO MYL6 CFL1 SEMA4A GALNT14 ALPL FES MAP1S PLIN3 ATP6V1C1 ACAA1 FLOT2 CNIH4 B3GNT8 BLOC1S1 HSD3B7 ACTB MSRA TWF2 SERPINB1 STXBP2 GYG1 LILRA6 FCGR1A GGT1 RHOG SLC16A3 NLRC4 MLLT1 NFE2 OSCAR GBA1 CKAP4 ITPKC GRINA ZDHHC12 S100A12 DRAM1 MKNK1 FERMT3 FCER1G RNF10 IL10RB ARL8A ZYX SIGLEC9 PGS1 IL1R2 FFAR3 MCEMP1 LILRA5 ALDOA S100A8 PGD SLC51A NAIP LRG1 IGFLR1 HK3 CLEC4D EDEM2 SART1 LRPAP1 DNAJC5 MMP9 LTB4R DDAH2 VPS9D1 AGPAT2 RABAC1 P4HA2 TADA3 CYBC1 ARPC1B POR PLIN5 CYSTM1 ECHDC3 RAB32 GALK1 S100A9

Column: pone.0138726.s006.xlsx-Immune_molecular_modules-LILRA6_mod
Genes (98): SERPINA1 CAB39 TMEM165 IL17RA GBA1 PYGL TLR2 ACTB ALOX5 ARPC5 IL10RB TLR8 OPRL1 SHKBP1 PLIN3 PFKFB4 KIF1B MPZ VSIR LILRB3 FGR SIGLEC9 GLIPR2 ZNF438 CARD6 MPP1 ACSL4 G6PD NLRP12 MKNK1 FAR1 BCL6 PEAK3 ARL11 TIMP2 CRISPLD2 EXOC6 PLIN4 EHD1 HCLS1 SPI1 HCK NFE2 PGS1 RPS6KA1 S100A9 ZC3H3 LARP4B PRKCD UBTD1 USB1 ZNF467 XRCC4 ATP6V1C1 PGM2 PGD ANO10 TBXAS1 ZBTB7B CEACAM4 RBPJ LRG1 SLC11A1 MAPK14 RAB31 CAP1 HAUS4 CSF2RA OS9 GPR108 LCP1 ACAA1 NFAM1 TNIP1 SEMA4A ANKS1A SLC12A9 SLC9A1 LILRA6 FLOT2 TMEM33 P4HA2 YIPF1 RAB27A DYSF STXBP2 B3GNT8 BMX PCYT1A DOK3 APBB1IP IMPDH1 SIRPA PLIN5 SLC16A3 ZYX MLLT1 KLHL2

Column: pone.0138726.s006.xlsx-Immune_molecular_modules-LILRB1_mod
Genes (100): ARHGAP31 MAN2B1 FUCA2 GRK3 RAB39A CD33 ITSN1 CD36 ARHGEF10L SDC3 BTBD3 GASK1B ADAP2 TTYH3 PNKD TNS3 MYOF MPEG1 DLG4 MS4A7 SETD7 PLBD2 KCNC3 NLN PLXNB2 IQSEC2 LRP1 VCAN CSF1R PEA15 TGFBI LACC1 CYFIP1 TTC7A LILRB1 CTSB LDLRAD3 ZNF703 SERPINB8 FGD6 INSR SH3RF1 MRAS CARD9 HSD17B4 NAGA STAB1 CD68 CD300C CLPB CTIF MITF CTNND1 RNH1 TMEM150B SLC4A2 SLC36A4 SNX30 TPP1 SRD5A1 STAC3 ADA2 CTSH LRRC59 AIFM3 EPB41L3 ADPRH RAB34 CD1D MS4A14 DUSP3 FXYD6 CPVL CYBB TMEM106A SLC7A7 CPNE8 FZD1 CLCN5 KYNU FCN1 CPED1 DIAPH2 NIBAN2 SLC2A6 CD86 CD300E CCDC88A SLC37A2 TNFSF13 NCEH1 RPS6KA4 SCIMP SCARB2 LILRB4 CNTLN NHSL3 UGGT2 ZNF385A CPM

Column: pone.0138726.s006.xlsx-Immune_molecular_modules-LILRB2_mod
Genes (100): ZNF787 PRCP MICU1 TIMP2 FKBP15 PSEN1 RHOA GNAI2 STRN4 PPT1 MANBA CKAP4 ACSS2 TYROBP SIRPD SLC31A2 SDHB SLC16A5 ATP6AP1 SPG21 LILRB2 TOM1 BCKDK COTL1 ATP6V0B ADAMTSL4 ZNF710 PRELID1 TNFRSF1B OS9 ALDOA LILRA1 USP3 JDP2 GABARAP SPI1 ZSWIM6 TMEM127 KIAA0513 LTBR FLII TRIM8 EDEM2 PLXDC2 EHBP1L1 CYRIA CD300LF ANO10 RENBP TPD52L2 GLIPR2 ARF1 FKBP1A MYD88 NPTN PGK1 TKT THEMIS2 FGR SLC11A1 RNF135 PTTG1IP SLC43A2 RNF130 ATG7 CD302 MTMR14 RAB31 TM9SF2 MAP3K3 VDR DNAJB12 CDC42EP4 GNB1 RXRA BST1 JKAMP VAMP3 TBXAS1 FCGRT CDC42 RTN4 ATP6V0D1 ARF3 CD93 HSBP1 RNASEK FGD4 CAMKK2 SERPINA1 TPM3 RAB10 PRKACA NCSTN SLC15A3 MCTP1 VSIR SLC49A4 ASAH1 RNF144B

Column: pone.0138726.s006.xlsx-Immune_molecular_modules-LILRB3_mod
Genes (100): RARA GLT1D1 LIN7A RNF149 VASP BCL6 VSIR NRDC RBPJ SLC22A4 MCU LILRB3 PRKCD HCLS1 ARHGAP30 PHF21A MYO1F ECE1 TLR1 THOC5 RASSF2 ARHGAP26 C1RL SIRPA STAT3 CSF2RA AQP9 MSRB1 DOK3 TCIRG1 APBB1IP MTMR3 RALB PACSIN2 TFE3 APOBR SLC19A1 HCK PDLIM7 LCP1 SBNO2 ARAP1 UBXN2B NFAM1 ZBTB7B SDCBP IL17RA RAB7A RTN3 CNN2 NCF4 ALOX5 CYB5R4 MBOAT7 NCF2 MOB3A USP32 PHC2 ATF6 ARL11 NUMB CSF3R LRRC25 CCPG1 ALPK1 IGSF6 NABP1 ACTR3 SPI1 CPQ NPL GMIP LSP1 SLC12A9 ACTN1 PTAFR CAP1 TNFRSF1A CAPZA2 RBM47 RASGRP4 JAML PTPRJ MBOAT2 PICALM MXD3 PRKAR1A WAS VPS8 ARHGAP27 ITGAX UBAP1 FCGR2A VAV1 LPCAT2 FBXL5 SLCO3A1 WWP2 DENND3 PFKFB4

Column: pone.0138726.s006.xlsx-Immune_molecular_modules-LILRB4_mod
Genes (100): SLC7A7 COMT SRC EIF4EBP1 CPVL MS4A6A IQSEC2 CD300E IL17RC NAGA CPNE8 TTYH3 CTIF TPP1 LGALS3 RRAS ASGR1 ASGR2 UGGT2 RNH1 ALDH2 LRMDA LILRB4 TMEM150B CD300C CSF1R CD1D MAN2B1 COMMD9 PLD3 RAB34 AP1S2 LILRB1 PLCB3 PSAP ITSN1 CD68 CYFIP1 ANXA2 SLC43A3 PEA15 MFSD2A STAC3 CNTLN HNMT PLXNB2 MPEG1 CST3 CYBB EPB41L3 AIFM3 MRAS NIPSNAP3A FXYD6 OAF DUSP3 UBXN11 CLCN5 FBP1 FUCA2 CAMK1 PNKD SCARB2 CTSB LOXL3 TNFSF13 ADAP2 CES1 STARD8 NIBAN2 CD86 CD33 LDLRAD3 FCN1 MS4A7 ARHGEF10L EPHB2 RIN1 DLG4 SDC3 ZNF385A CD36 CCDC149 CRTAP STAB1 NEURL1 INSR TGFBI KCNMB1 CREG1 MTMR11 BLVRA SRD5A1 FUT4 ADA2 ADAM15 LRP1 CARD9 RPS6KA4 SLC39A11

Column: pone.0138726.s006.xlsx-Immune_molecular_modules-LILRB5_mod
Genes (99): FLOT1 YIPF1 DDAH2 ZC3H3 ZMAT5 IMPDH1 ARPC4 AGTRAP FHL3 HCK DNAJC5 TSG101 MAP3K11 DAPK3 TYROBP PPP4C GALK1 SPI1 CHRNA10 MED11 BORCS8 PLEKHO2 OPRL1 MPP1 SQOR CLIC1 IL10RB EDEM2 CINP GNB2 THEMIS2 LST1 IL27 RNF175 S100A11 ZYX S100A9 RAB1B DECR1 FPR1 JPT1 PRR33 ARRB2 ACAA1 NINJ2 SIRT6 TBC1D10B RGS19 STAT5A DOK1 PYCARD PLIN3 LILRA5 SCN1B IFNGR1 RHOG ZDHHC12 STXBP2 VSIR MAP2K3 GOLPH3L ADGRG3 SLC22A4 ATP6V0D1 SLC67A1 CCDC17 GPSM3 GSN TCIRG1 CYBC1 CHMP1A OS9 GNG5 GPR108 PRKCD ARL8A CYSTM1 TOM1 LILRB5 NOP10 CSK SEMA4A VPS9D1 SERPINA1 ACTB SLA SLC16A3 ATP6V0E1 MYBPC3 TLR2 LILRB3 MYL6 TWF2 H2BC12 NFAM1 ZNF787 RAB24 SECTM1 GLIPR2

Column: pone.0138726.s006.xlsx-Immune_molecular_modules-LILRP1_mod
Genes (98): RASSF2 VSIR MCU ACOX1 RBPJ WDFY3 HAUS4 IRF2BPL PRKAR1A LIN7A GNAQ RALGAPA2 PHF21A DNM2 KLHL2 C1RL SIRPA ANPEP IL17RA SEMA4A TMEM127 ATP6V1A RAB7A AGO4 SIPA1L2 ALDH1A2 ATF6 DOK3 GOLM2 HCLS1 ACSL4 DYSF MGAM HRH2 PADI2 CSF2RA SLCO3A1 CARD6 BCL6 LCP1 CREB5 PYGL NUMB SH3GLB1 ITGAX ZMPSTE24 CSF3R TLR2 SIGLEC9 IL1R1 KIF1B TLN1 SLC8A1 SLC9D1 ECE1 B4GALT5 NBEAL2 RASGRP4 LILRA6 ADGRE2 AGTPBP1 PLIN3 NLRP12 CAP1 PFKFB4 LPCAT2 ABHD2 ARHGEF40 NSUN7 KIF13A DICER1 ARID3A LMTK1 GRB2 TLR8 SNX18 MKNK1 LARP4B SLC9A1 GIT2 RBM47 UBAP1 PRKCD VPS8 NPL SH3KBP1 CPEB4 MTMR3 G6PD SULT1B1 XRN2 GMIP RAB31 ZBTB7B ALOX5 SPRY3 PCYT1A IQGAP1

Column: pone.0138726.s006.xlsx-Immune_molecular_modules-LRP1_mod
Genes (99): RPS6KA4 SGK3 SDC3 VCAN TNFSF13 ZFHX3 MS4A14 CLCN5 CPM PLBD2 CD68 FZD1 FUCA2 FCN1 STAB1 SLITRK4 CPNE8 FUT4 CCDC88A CCDC149 FBN2 SLC43A3 CD33 PLA2G7 CLPB DAGLA KCTD15 UGGT2 PLCB3 PLXNB2 ARSD TGFBI RNF217 SGMS2 CSF1R CD36 RUSC2 RIN1 CPED1 NAGA SNX21 DLG4 CARD9 MS4A7 TMEM150B DUSP3 ERMAP CYFIP1 TPP1 APP OAF SNX30 LOXL3 KCTD12 PNKD ARHGEF10L CTIF IQSEC2 MRAS SLC37A2 CPVL LRP1 ITSN1 CTSB TM9SF4 NLN MPEG1 FGD6 CREG1 ASGR2 CRTAP ARHGAP31 ZNF697 IL17RC MITF CYBB UBXN11 INSR ADAP2 ADA2 NHSL3 ADAM15 TTYH3 VENTX SLC7A7 LDLRAD3 NCEH1 SLC44A1 EPB41L3 MAN2B1 TMTC2 HK1 ZNF503 ANO6 NIBAN2 CNTLN ZNF385A STARD8 HNMT

Column: pone.0138726.s006.xlsx-Immune_molecular_modules-LY75_mod
Genes (99): RAP1A OAZ2 R3HDM4 ACTR10 MTFMT PPM1A FAM174A GMCL1 LMBRD1 ARHGAP25 PAIP2 RGS14 RASSF3 PHF13 EGLN2 RAB22A PIGX RAB2A PIP4P2 MTHFS FGD3 SLC22A1 RER1 TMEM216 DPEP3 ISL2 CDIPT PRUNE1 COP1 RMND5A RNF167 CXCL6 FRAT1 RGL2 TMEM59 DNTTIP1 GSKIP ICAM3 NUDT5 ABHD4 DPEP2 CCPG1 ZMAT2 KMT5B LRIF1 TXN CCDC126 YPEL3 PISD ASF1B UBE2B BBC3 DHRS7 LAMTOR4 ENKD1 TUSC2 ZNF746 LY75 UBLCP1 MYL12B SLC15A4 ANAPC13 BTBD10 PHOSPHO1 GABARAPL2 FKBPL CMTM2 IP6K1 LXN FRAT2 KBTBD7 TSEN34 RAMAC ABTB1 TIGD3 TZMP1 H2AZ1 TXNDC12 FRMD8 XKR8 MAT2B STARD10 YIPF3 CDC123 CCNDBP1 IKBIP TPRG1L VMP1 TAGLN2 TAF12 VRK3 ARHGDIB MYCBP MPZL3 ZFAND6 CCDC28A RNF145 OSTF1 TST
